Paper: PMC13782831 (part 2 of 3)
Source: Rummagene, which extracts columns of genes from supplementary tables. Genes are given as human symbols even where the study used another organism, and not in the table's order.

Column: JBT-40-e71187-s001.pdf-56-FKBP5
Genes (57): AUH BLMH CAMK2B CAPS CKAP5 COTL1 CTTN CUL3 CUL4A DAG1 DCTN2 DPYSL3 DSG2 EIF2B1 EIF3A EIF4A2 EIF4EBP1 ENDOG FGL2 FHL2 FHL3 FKBP8 FLNC GAS6 GFUS GIT2 GNA13 HABP2 INPP5A KRR1 LAGE3 MCM6 MLEC MTM1 MTX1 NAE1 NID2 PDE1C PDE3A PDIA5 PICALM PRKG1 RAB31 RAB32 RASA3 ROCK1 SAFB2 SNTB1 SNX1 SPARCL1 SPTAN1 SQSTM1 TRA2A TRIM25 TUBB2A UBAP2L UBE4A

Column: JBT-40-e71187-s001.pdf-57-CLINT1
Genes (57): ABRAXAS2 ANKRD1 CNN3 CRYM EEA1 EFTUD2 EIF4H EXOSC7 GANAB GOLGB1 KANK1 KARS1 KPNB1 LARS2 LASP1 LTBP1 MESD MORF4L2 MVP NAA30 NUMA1 PCBP1 PCOLCE PDIA6 PDK1 PDK2 PDK3 PGM5 PLCL1 PLEC PMVK POSTN PPA1 PPP1R7 PPP2R5A PPP2R5D PSMD6 QPRT RAB35 RAB3GAP1 RABEP1 RCN1 RHEB RRS1 RSU1 SAFB SF3B3 SF3B4 SLC75A1 SMCO1 SNX17 SSPN TMED2 TOMM20 UBE3C USP10 ZNF638

Column: JBT-40-e71187-s001.pdf-58-SF3A1
Genes (57): ADIPOQ ADIRF AOC3 ATP6V1F CCDC6 CDC37 COL28A1 DBN1 DECR1 DGUOK ECM1 ELAVL1 ETFDH FHOD3 FSCN1 HAGH IFI16 IGFBP7 IMMT INA LAMA3 MAPK14 MAPKAPK3 MAPRE1 MAPRE2 MYLK NDUFA9 NHERF2 PCK2 PDK4 PDS5A PKN1 PKN2 PPP1R3A PPP2R5E PSMD5 PTGIS RAB11B RBBP7 RGN SGCA SGCB SKIC2 SMU1 SPEG SPHKAP TBCC TGFBI TOMM34 TRIP10 TRIP11 TRIP4 TSC22D1 TST UBE2V2 UGP2 VAMP3

Column: JBT-40-e71187-s001.pdf-59-HLA-DRB5
Genes (55): AARS2 BOLA3 C3orf38 CAVIN4 CCDC40 CDNF COA6 COLEC12 COQ5 COX19 CYBRD1 DCAF6 DECR2 DNAJC21 FHL1 HERC4 HSD17B12 HSDL1 HSPA12B KLHL22 LACTB2 LRRFIP1 LSM12 MAP7D1 MIA3 MTUS2 MYLK3 NADK2 NME1-NME2 PCID2 PDCD4 PITRM1 PKIG PLAC9 PREPL RABL3 RRP12 SCAI SLC27A3 TBC1D10B TIMM50 TKFC TMEM119 TMEM128 TMEM176B TNNI3K TP53I3 TRMT5 TSLIG3B UQCC4 VMA21 VPS26B WDR44 WDR45B ZNF326

Column: JBT-40-e71187-s001.pdf-60-EOGT
Genes (57): ABCF1 APH1A ATAD3B BROX CHCHD2 COX20 DCAF8 DDI2 DNLZ ERO1B EXOSC6 FKBP15 FNBP1L FOCAD GOLPH3L GPAM GSN H3-7 HECTD3 HLA-A HNRNPK HP1BP3 IBA57 KIAA1217 LRCH2 MLIP MPP7 MRPS18A MRPS2 MYOM3 NT5DC1 NTPCR NUP188 ODR4 PERM1 PHYHD1 PPM1L PSMD4 PSMF1 QNG1 RABGAP1L RALY RARS2 RASIP1 RBM20 SDHAF4 SH3BGRL3 SNAPC4 STRIP1 TBCEL TM9SF3 TPM2 TPRG1L UBR4 UQCC2 WNT2B XPNPEP1

Column: JBT-40-e71187-s001.pdf-61-LYPLAL1
Genes (56): ABLIM2 ACAD10 ARHGAP17 ARHGEF10L CAVIN1 CNST DENND4C DESI1 ECPAS EGFLAM ELP2 ETFRF1 FBXO38 GLIPR2 GLT8D1 GRAMD4 HIBCH HSPB7 INTS3 KANK2 KANK3 LMOD2 LPAR1 MAP1S MAPDA MISO1 MRPL14 NAA35 OGFOD2 PLCXD3 PPP2R2D PRPF8 PTRHD1 REEP3 RETSAT RNF123 RPL7L1 RRAGB SFXN4 SKIC3 SLC25A24 SLC27A1 SLC27A4 SLFN11 SPRYD7 STEAP3 STEAP4 TBC1D9B TMEM65 TNS2 TNS3 TRIQK TTC19 ULK3 UQCC6 VWA1

Column: JBT-40-e71187-s001.pdf-62-LARP1
Genes (57): ACAD11 AGTRAP ARMCX2 B3GLCT BZW1 C10orf71 CCDC141 CCDC9B CD109 CD300LG COX15 CSPG4 CYFIP1 DHRS11 EIF3M FAM111B FASTKD5 GASK1B GIGYF2 GPRIN3 HACD2 HSDL2 IGSF10 IKBIP INSYN2A KYAT3 LCLAT1 LPCAT2 MIGA2 MXRA7 NDUFAF7 OLFM4 OLFML1 PACS1 PAQR9 PGAP1 PI16 PLXDC2 POGLUT2 PPP1R21 SARM1 SH3BP5L SLC30A9 SND1 SPAG17 SYNE3 TAOK1 THSD4 TPM1 TRMT10C UBE2R2 UBR3 UNC13D VPS13C WDR82 XIRP1 ZNF730

Column: JBT-40-e71187-s001.pdf-63-KDM3B
Genes (57): ACOT1 ADCK1 BPHL CAND1 CARM1 CCDC43 CCDC91 CHMP1B CMC1 CYP2U1 DGLUCY DPP9 ECHDC2 FERMT3 FILIP1 GLRX5 GOLGA7 HDGFL2 HOOK3 HUWE1 IRF2BP2 ISCA2 KTN1 LDHD LIMS2 LUZP1 MAMDC2 MAVS METTL16 MICAL3 MRPL21 MRPL55 MTDH MYH14 MYPN NDUFA11 NEGR1 NIT1 NLRX1 NRAP NUP54 PHLDB1 PODN POGLUT3 POGZ PPFIBP1 RALGAPB RRM2B SETD3 SRL SYVN1 SZRD1 THOC6 TMED4 TMEM179B TSPYL5 VPS36

Column: JBT-40-e71187-s001.pdf-64-HOMER1
Genes (57): ABCA6 ABHD12 ADHFE1 ADSS1 AEBP1 ALDH16A1 AMOTL1 ANKMY2 CA13 CACNA2D3 CADM3 CAMK1D CCAR1 CCAR2 CCDC50 CD302 CLYBL CYP4X1 EXOC8 FAM114A1 FAM177A1 FAM185A GCC2 GPD1L H2BC26 HID1 HSCB IRF2BP1 ITPRIP LMTK2 LRRC25 LRRC47 LRRC8A MCAT MFN1 MRPL41 MUSTN1 MYO18B NDUFAF2 NOSTRIN NUDCD3 PARP9 PHYKPL PLD3 PM20D2 PYROXD2 RHOT1 RPTOR SLC35F6 SPART SUPV3L1 THNSL1 TMEM192 TRAPPC5 UEVLD UNC45B VPS52

Column: JBT-40-e71187-s001.pdf-65-ASCC3
Genes (57): ABHD11 ABTB2 ATAD1 CBR4 CCNY CHCHD4 CHDH CISD2 CMAS CMYA5 COLGALT1 EMC1 FAM241A FBXO22 FITM2 FLAD1 GALNT16 GIMAP8 GUF1 HMCN2 LEMD2 LPCAT1 LRRC17 MAPK1IP1L MCU MINDY1 MINDY2 MRPL50 NEDD1 NHLRC2 NPEPL1 NUP35 NUP43 PAF1 PDPR PIP4P2 PNKD POGLUT1 POPDC1 PRPF38A PTGR3 RDH13 RNF214 SCCPDH SERBP1 SFRP1 SLC25A29 SMG8 SMIM20 SMYD1 STXBP6 SVIP SYNPO TOR1AIP2 TSTD1 TXLNB TXNDC5

Column: JBT-40-e71187-s001.pdf-66-PPTC7
Genes (56): ACOT11 AFAP1L1 ATL1 BICD2 C18orf32 COQ8A DNAJA4 DNAJB14 DNAJC9 DTD1 DYNLRB1 FAM174A GADD45GIP1 GEMIN5 GNPDA2 GOLGA5 ITLN1 LRRC8C MRPL30 NANOS1 NEK7 NPLOC4 NT5C NUBPL NUP133 NUP210 PALLD PCNP PDCD6IP PLEKHO2 PNPT1 POF1B PPIL4 PPP1R13L PPP1R14C PPP1R1C PSPC1 PTPMT1 RAB2B RB1CC1 RTN4IP1 SLC25A40 SPRYD4 STAG1 STT3B SYNE2 TBC1D15 TFB1M TMEM163 TMEM167A TMEM263 UBA3 UQCC5 WDR48 ZC3H15 ZSCAN18

Column: JBT-40-e71187-s001.pdf-67-THAP4
Genes (57): AHCTF1 AKAP1 ANP32B ARPC1A ATP2A3 ATP6V0A1 CAVIN3 COPS5 CPT1B CUL5 DDI2 DOCK2 ELMO1 ERGIC1 FAM3C FASTKD4 FRZB GCDH GCN1 GFM2 GLG1 GOLGA1 GTPBP3 H1-10 HSD17B8 HSPH1 IRGQ LARP4B LPP LZIC MAL2 MRPS31 MUL1 MYO18A NUP205 OSTF1 PHKB PRG4 PXDN RAD50 RBPMS RIN2 RPL3L RTF1 RYR2 SGCD SORL1 SYMPK SYN2 TCEAL3 TMEM234 TNPO1 TOMM40L UBXN4 UFD1 UPF1 USP9X

Column: JBT-40-e71187-s001.pdf-68-2-Mar
Genes (57): AIDA AKT1S1 CCDC124 CCDC127 CCDC47 CCDC51 CMBL COA7 CPNE2 DCPS DNAJA3 DNAJC19 DYNLL2 ECHDC3 EFHD2 ERLEC1 ESAM EXOC4 FAF2 FAM241B FERMT2 FOXRED1 GALM ISOC1 KCTD12 KIAA1143 LRRC39 LRRC59 MAGOHB MCUR1 MMAB MRPL24 MRPL38 MRRF NTAN1 NUDT16 OPTN PBXIP1 PDXP PGM2 PPP1R14B PTCD3 RMDN1 S100A16 SDSL SEH1L SH3KBP1 SLC25A46 SMIM12 SNRNP40 SYAP1 TAMM41 TMEM143 TOMM6 TUBGCP3 VTI1A YIPF6

Column: JBT-40-e71187-s001.pdf-69-FAHD2A
Genes (57): ADAD1 AHCYL2 ALPK3 APIP ARHGEF17 ARL5A ATP5MK CARD19 CDK5RAP3 CNDP2 COG3 COX4I2 CRELD1 DDRGK1 DHRS1 DHTKD1 DNAAF10 DOCK7 ERO1A EXOC2 FMC1 FUBP3 FYTTD1 GMPPA INPP4A IPO9 LRCH3 MBOAT7 MCEE MTMR9 PAWR PDLIM5 PGAM5 PGLYRP2 PURB RBM14 RBM17 RBM41 RBP7 RCC1L RNF170 SLC35E1 SNF8 SNX18 SNX27 SUCLG2 TEFM TMX3 TRIM47 TRNT1 USP47 VCPIP1 VPS35 VPS39 VPS50 YME1L1 ZFR

Column: JBT-40-e71187-s001.pdf-70-VPS13A
Genes (57): ACOX2 ADO ARPC5L CAMKK2 CCT7 CDC5L CHP1 CORO1B CPPED1 ECSIT EIF3C FYCO1 GFM1 GPX7 H2BC13 HSD17B10 JPH2 MCCC1 MGST2 MIEN1 MIPEP MMS19 MYOC NAPG NIBAN2 NIPSNAP1 NUDT16L1 NUP88 OMD PARK7 PELO PFDN5 PHB2 PIGS PKP2 PKP4 PPP1R9B PRXL2A PSMB7 PYM1 RUFY1 S100A13 SDF2 SDHC SEC62 SELENOS SH3GL1 SIN3A SORT1 TBX5 TM9SF2 TMEM47 TP53RK TTC1 VAT1 WDR77 ZBTB18

Column: JBT-40-e71187-s001.pdf-71-TRIM56
Genes (57): ACAT2 ADI1 ALKBH7 BDH2 BTBD1 CHID1 CNPY3 COPS4 DDX23 DHRS4 DIDO1 DPCD DUSP23 EFHD1 EMC6 ERP44 ESYT1 FUCA2 FUNDC2 GNL3 HDHD3 HGH1 HINT2 INPP5K ISCA1 JAM3 LMF2 LXN MCMBP MECR MRI1 NDC1 NDUFAF3 NIPSNAP3B NTMT1 PAXX PBDC1 PI4K2A PLVAP RAMAC RBM4 RPAP1 SF3B5 SORBS1 TACO1 TARS2 THTPA TIMM21 TIMM29 TMED9 TMEM109 TMEM43 TMEM70 TPPP3 TUBB6 UBAC1 URM1

Column: JBT-40-e71187-s001.pdf-72-NT5C1A
Genes (56): ASPN BCO2 CCDC8 CCDC90B CHMP4A CNOT12 COA1 DPH5 DPY30 EHD4 EIF2A EMILIN2 HDHD5 HELZ2 ISCU MRPL1 MRPL18 MRPL32 MRPL37 MRPL9 MRPS26 NAT10 NIBAN1 NIF3L1 NLN NT5C3A NUCKS1 OSBPL1A PCDH11X PDCL3 PITHD1 PPA2 PPP1R12C RAB1B RAB3GAP2 RBSN SLC25A51 SLIRP SLK TANC1 TINAGL1 TMEM126A TMX4 TRIM54 TRIM55 TRIM9 TRIOBP UBL5 UPF3B VPS16 WDR11 WDR13 WDR33 WWP1 XPO4 XRN2

Column: JBT-40-e71187-s001.pdf-73-MRPL46
Genes (57): AAMDC ACAD9 ACBD3 AGO3 ALG2 ANTXR1 BOLA2 C11orf68 C1orf198 CARS2 CHMP4B CNOT10 CPVL CUEDC2 DCTPP1 DNAJC5 EHD1 FN3K GHITM GNB4 GOLPH3 GORASP2 GRPEL1 KLHL31 LRRC40 METTL17 MMRN2 MRPL44 NMNAT1 NT5DC2 OPA3 PDZD7 PEAK1 PIGU PLEKHA5 PNN PPCS PPDPF PTGES2 PTPN23 RABEP2 RANBP3 RBKS RETREG1 RPAP3 SFXN1 SIAE SLC32A1 SMOC1 SMOC2 SUDS3 SYNC SYNPO2L TMEM245 TMX1 TUBB1 UBE2Z

Column: JBT-40-e71187-s001.pdf-74-SCPEP1
Genes (57): ACOT13 ACP6 ACSS2 ANKH APMAP AS3MT ATP13A1 CACYBP CD93 CPNE5 DDX21 EML4 ENY2 EXOSC3 EXOSC4 FERRY3 GLOD4 GOPC GPN1 HHATL HINT3 ISYNA1 KIF13B LZTFL1 MCCC2 MKKS MRPL47 MRPS30 MYOZ1 MYOZ2 NCOA5 NIT2 OSGEP PALMD PARVB PDLIM7 PFDN4 PLGRKT POPDC2 PREB RAB18 RDH14 RIC8A RRAGC RTN4 SDF2L1 SLC25A19 SLC38A10 SPON1 SRA1 STARD7 TIGAR TIMMDC1 TMEM165 VAT1L XAB2 XPNPEP3

Column: JBT-40-e71187-s001.pdf-75-SAR1A
Genes (57): ABCB10 ABCB8 ABCF3 ABHD10 ACSS1 AGPAT3 ANO10 ARGLU1 ARHGAP35 ARL8B ARMC1 ATAD3A ATG3 CMC2 CTPS2 CYRIB CZIB DNAJC11 DUSP22 ECHDC1 EIF2B3 EMILIN3 EXOC1 FAM114A2 FARSB GID8 HIF1AN HOMER2 IARS2 KLC4 LANCL2 LYRM2 MAN2C1 MTPAP MXRA5 NANS OXSM PANK4 PARVA PDS5B PHPT1 PICK1 RAB6B RBM12 RBM22 SDR39U1 SERINC1 SHFL SLTM SMYD2 SPATS2L TBC1D13 TBC1D23 TMEM38B TMLHE TOMM22 UBQLN4

Column: JBT-40-e71187-s001.pdf-76-BABAM1
Genes (56): ADPRS AHSP ANKFY1 ARMCX1 BCLAF1 CALCOCO1 CDKN2AIP CISD1 COA4 COMMD9 COQ3 DIP2B DNAJB12 DPM3 EHD2 EHD3 EMC3 ERAP1 FAM120A FASTKD2 GAR1 GDAP2 GDE1 JCAD LYAR MACROH2A2 MAP3K20 MAT2B MIOS MOCS1 MRPL15 MRPL39 MYOF NCKIPSD NDE1 NDUFA13 NDUFAF4 NDUFB11 NTM PDP1 PTGFRN RAI14 RRBP1 STAB1 TECR TERF2IP TEX10 THUMPD1 THYN1 TMEM160 TMOD2 TMOD3 UCKL1 UGGT1 VAPA VPS18

Column: JBT-40-e71187-s001.pdf-77-ATXN10
Genes (56): AASS ABCD2 ABCF2 ADD3 AK3 ARMCX3 ATP5IF1 CHORDC1 COPG2 COPS7A CTNNA3 CYB5R1 DAPK2 DNAJB11 DNAJB4 DNAJB9 DPP7 ENPP5 EPS15L1 EVL FBXO40 GNG12 GRHPR GULP1 LAMTOR3 LCMT1 LNPEP MBD2 MRC2 MSRA NCDN NDUFA12 NIPSNAP3A NPTN PCSK1N PCYOX1 PFDN2 PLXNA1 PRKAG2 RPS6KB2 SEC63 SEL1L SMPX SRP68 STK39 SUN2 SUSD2 SWAP70 TES UBA2 UBQLN2 UQCR10 USP25 VPS51 VTI1B WARS2

Column: JBT-40-e71187-s001.pdf-78-HOOK1
Genes (57): ACAD8 ACSL5 AGO2 AMFR ANAPC7 ANGPTL2 APOBEC2 APPL1 C19orf53 CDV3 CNOT11 COG5 CORO1C DBNL DCTN4 EPDR1 FAF1 HEG1 HSPB8 ITGB1BP2 MAGED2 MCTS1 MRTFB MTMR6 MTUS1 MYH13 MYH2 NDRG2 NENF NFU1 NSFL1C OGDHL PA2G4 PALD1 PLA2G4C PPP6R1 PRPF19 PSMD13 PYCARD RAB21 RAB23 RTRAF RUVBL2 SAMD4A SH3BGRL2 SLC12A4 SLC25A13 SMC3 SRRM2 STUB1 SYNPO2 TBX20 TMCO1 TNRC6B UBQLN1 USP24 VPS4A

Column: JBT-40-e71187-s001.pdf-79-PLAA
Genes (57): ACOT9 AFG3L2 AP3M1 ATP8A1 BCS1L CAB39 CFL2 CHMP3 COA3 COG6 COQ6 DAAM1 DHRS7 DRG1 FARSA FBXO7 FIS1 FNDC3A GSTK1 HCN4 HDGFL3 LAMTOR2 LEMD3 LSM2 MAP4K5 MEMO1 MRPL11 MRPS16 MRPS23 MRPS33 MSRB2 NCKAP1 NDUFAF1 NOP58 NUDC PALM2AKAP2 POLDIP2 RABGAP1 RAP2C RNF11 RTCB RUVBL1 SAMHD1 SAMM50 SLC27A6 STK38L STRAP SUGT1 TLN1 TLN2 TMED5 TMX2 USP15 VDAC3 VSIG4 WBP11 WIPI2

Column: JBT-40-e71187-s001.pdf-80-PPME1
Genes (43): ATP6V1D AUP1 CD2AP CDC42BPB CFAP20 CLIC4 COPG1 DYNC1LI1 EMILIN1 ENPP4 EPN1 F11R FHOD1 FKBP7 GJA3 HEBP2 HSPE1-MOB4 LRRFIP2 MAD1L1 MAGED1 MRPS18B MTCH2 MYH4 NFS1 PSMC3 RBM8A SAR1B SEC23IP SESN1 SNX5 SNX8 SORBS1 SPIN1 SQOR SRPRB SUPT16H SYNPO2L TIMM13 TIMM9 TRAPPC1 UCHL5 WASF2 YTHDF2

Column: JBT-40-e71187-s001.pdf-162-Original_gene_name
Genes (41): ATP11C BABAM2 BAG6 BCL2L13 BKGD CAPNS1 COL1A2 CTSF DIABLO EIF2B4 GIMAP1-GIMAP5 GPX4 GRIPAP1 HDLBP KIAA1191 LILRB1 MAGI1 NCAM1 NUDT11 PABPC1 PDCD6 PDE4DIP PGM3 PLCB1 PSMA2 RPS17 SERPINB6 SRGAP2 SYNM TAF15 TEX264 TJAP1 TMA7 TMEM120A TNNI1 TNPO2 TTR TXNRD1 UBR1 UCHL3 YTHDF3

Column: JBT-40-e71187-s001.pdf-163-PYCR2
Genes (52): ABCB7 ADRM1 ARL15 CACNB2 CD9 CFAP57 CHMP2B CLCN3 CLTC COG1 CTNNBL1 EIF5B ERGIC2 FCGBP GMPR2 HNRNPDL ITGB6 ITIH3 ITSN2 KIF1B LAMTOR4 LLGL1 LPA LRMDA MAGT1 MOB2 MRPL45 MTSS2 MYCBP NCAM1 PRKN PSMD1 RBM15 REEP2 RPL17 SASH1 SCFD2 SDHB SELENOM SELENOT SELENOW SH3GLB1 SMTN SPCS2 SSH3 TMEM237 TPM3 TPSAB1 TRAPPC3 UROS VPS11 VPS45

Column: JBT-40-e71187-s001.pdf-164-HNF4A
Genes (51): AGAP1 ALG9 AP2M1 APOOL ARFIP2 CHL1 CHTOP COL15A1 COL6A1 CORIN CTSH DHX29 DNAH11 DRC4 DTNBP1 EIF3H GSTT2B HMGN3 HNRNPM IDH3B MAP7 METTL26 NPPA NUMA1 OAS2 OXA1L PDLIM3 PLEKHA2 PTGES3 RELA RNASET2 RREB1 SBDS SDHB SELENOH SIRT2 SLC4A1AP SLC6A6 SLIT2 SNX12 STOML2 SURF1 SYNJ2BP TAP2 TJP1 TMT1B TPD52L2 TRAK1 UBE2D3 USP39 VTA1

Column: JBT-40-e71187-s001.pdf-165-NDUFA5
Genes (52): AAK1 ABLIM1 ACAP2 ADSL AKAP9 AP2B1 APP BAK1 C1S CACNA1D CADM1 CASP7 CD99 CIC COPS7B DGAT1 DOCK1 DOCK9 FGF2 GATD3 GPS1 GPX3 GSTZ1 HECTD1 HNRNPUL1 ISG15 LAMA4 LYPLA1 MADD MBNL1 MCC MYO6 NOLC1 PCMT1 PPM1K PSMC6 PSME2 PTPN9 PTRH1 RBP1 SAA2-SAA4 SMAP1 SNRPC SNX6 SPAG9 SPOCK1 TNNT2 TTN USP19 WASHC2C WASHC4 WDR18

Column: JBT-40-e71187-s001.pdf-166-ABI1
Genes (49): ABCA8 ACSS3 ARAP1 ARPIN ATP1A3 ATP5MJ C1QB COG4 CORO7-PAM16 CUL2 DDX42 DYNC1I1 EIF4G3 EXOC5 EXOC7 HADH IARS1 ILK IVD LMO7 LPIN1 LRRC20 LUC7L2 MFF MICU2 MPP2 NCEH1 NFIB OSTM1 PET100 PITPNB PPP1R8 PRORP PRXL2B PTER RIPOR1 RNF213 SCN5A SNAP25 STON1 TAPBP TBC1D22A TMED7 TNFSF13 TOR1AIP1 TTN TVP23B VARS2 ZFP91

Column: JBT-40-e71187-s001.pdf-167-TKT
Genes (48): ABLIM3 ANTXR2 ARL6IP4 CHD4 CRTAC1 CUL1 CYP51A1 DDOST DDX46 DHRS7B DLG1 DLGAP4 DUT ECI2 EDA GIT1 IGLL5 IQSEC1 LAMTOR5 LTBP4 LYZ MGLL MYOT NAA15 NADSYN1 NGLY1 NUMBL PACSIN3 PAPOLA PBLD PIGBOS1 PITPNC1 PNPLA8 POFUT2 POLR2J PPA2 PRPS1 RPSA SET SHBG SRSF7 SYNE1 THOC2 TM9SF4 TPT1 TRAPPC2L TTN TUBB3

Column: JBT-40-e71187-s001.pdf-168-IGHV4-28
Genes (45): ABHD16A ABR AP2A2 ARFGAP2 ARMC10 BNIP3 CELF2 CNOT3 COBL CSNK2B CYTH2 DDX3X DIAPH1 DNAJB6 DNM1 FAM120B GBA1 HLA-A HLA-DQB1 HLA-DRA HLA-G HSPA1A LILRB5 MAP4K4 MAPT MPZ NBEA NCAM1 NXN PLIN4 PON2 PSMB9 PUF60 RILP SCRIB SLC12A7 SLC25A22 SMARCB1 SPTAN1 SSBP1 SYNJ1 TBL1XR1 TJP1 TSEN34 WDR81

Column: JBT-40-e71187-s001.pdf-169-HERC2
Genes (45): ALDH7A1 ALS2 AMT ASAH1 ATP6AP2 CD99L2 CENPV CLASP2 DIP2C EFEMP1 ENAH EXOC6B FASN FGGY GATAD2B HLA-A HLA-C HLA-DPB1 HLA-DRB3 LIMS1 LSM14A MATR3 METTL15 MLF1 PACSIN2 POLG PROCR PROS1 PTBP1 PXN RAB11FIP5 RBM39 RNF39 SCYL2 SELENOP SH3D19 SHANK3 SMARCA2 SPATA20 SYPL1 TAP1 TNXB TPM1 TRAPPC12 TXNRD2

Column: JBT-40-e71187-s001.pdf-170-ARID1A
Genes (46): ACY1 ARPC1A CTSD DDX17 DPYSL2 EFR3A ENSA EPB41L1 ESPN FDFT1 FLT1 GCSH GDPGP1 HMBS HSPB6 IER3IP1 KIDINS220 KIF13A KIF21A KIFBP LIAS ME2 MTHFR MYL4 NFIC PARL PHF3 PHGDH PHLDB2 PIGT PIK3C3 PLAAT3 PLEKHA6 RBMS1 RPS10 SCARB2 SFXN3 STRADA STXBP1 TCEA1 TJP2 TMEM182 UBE2L3 UNC45A UROD ZC3H11A

Column: JBT-40-e71187-s001.pdf-171-FRY
Genes (46): ACTG1 AP3B2 C8orf34 CCDC88A CERT1 CFI CLIC5 COMMD7 CRYL1 CSNK2A1 CTNNB1 DMAC2L DYNC1H1 DYRK1A EPB41 EPS8 GSS HARS2 HBG1 HSD17B4 IFNGR1 MSH2 PFKM PLPP7 POLR1C PPFIA1 PPT1 RAF1 RDX RGL2 RPL5 RPL9 RPS14 RPS24 SERAC1 SGCE SMARCE1 SMIM1 SPG7 SUCLA2 TBC1D24 TBCE TNS1 TRMU TSC1 TSC2

Column: JBT-40-e71187-s001.pdf-172-OPA1
Genes (44): ACSF3 AGK ARHGEF7 CASK CD59 CLPB COPA COX7B CTPS1 CYP2J2 DARS2 DENND10 DSC2 EEF1A2 FARS2 FMOD GCLC GOLM2 GPI GPNMB GSTM5 HEBP1 HNRNPL ICA1 IDE IMPACT ITM2B LRRC57 MMAA MOGS NDUFA6 NMNAT3 PANK2 PLCH1 PNPLA6 PPM1B PRUNE1 RPL15 SSR1 TPP1 TSPAN9 VPS33A VPS33B WDR37

Column: JBT-40-e71187-s001.pdf-173-RAB12
Genes (52): ABCD3 ALDH1L2 AMDHD2 AQP1 ATP5MG BIRC6 CBFB CHRDL1 CLUH DIP2A DNAJC10 EIF2B5 EML1 ESYT2 FKBP2 GLA GTF2I GTF3C3 GUCY1B1 H2AZ2 HM13 HTRA1 HYOU1 IGSF1 ITGB2 ITPR1 KYAT1 LRBA MCM3 MFSD1 MPRIP MYADM MYCBP2 MZT2B NUP214 PDCD11 PEPD PIN4 PPOX RAB33B RAD23A RPL29 S1PR1 SART3 SH3BGR SNU13 SPECC1L STING1 TBCB TBK1 TGFB1 THRAP3

Column: JBT-40-e71187-s001.pdf-174-TNNT2
Genes (48): ACAT1 ADAMTSL4 ADK ALDH3A2 AMPD2 ANK2 AP4S1 APOA5 APOBR ARHGEF2 ASL BCAP29 BRI3BP CAMK2A CDC42 CDC50A CPEB4 CSNK1A1 CTNND1 CUL4B CUL7 EGLN1 GBF1 ITCH JAK1 KCNAB2 LDHB MAP2 MRPL2 MYH7B MYL2 NELFB NFIA NIPBL PCM1 RXRA SACM1L SAE1 SDF4 SLMAP SNCA SPCS1 SRSF6 STAT1 STS TGOLN2 USP7 XIRP2

Column: JBT-40-e71187-s001.pdf-175-FBXL17
Genes (51): AARS1 ABCC1 ACBD5 AFG2A AGO1 AIFM1 CAST CHMP1A CLCC1 CRPPA DMPK DNAJB5 DNAJC7 DPP4 ELP1 GATM GDAP1 GFPT1 GOLGA2 HARS1 HGS HNRNPA3 HSPA12A HSPA9 IMPDH2 INF2 ITGB1 KHDRBS1 LARS1 LMNA LRSAM1 MACROD1 MARK3 MFN2 MID1 MME MSI2 MTR NDRG1 NTN4 PAFAH1B1 PEX7 POLR2A PTBP2 RPL13A SERPING1 SIPA1L2 STAT3 TFG TRIP12 XPO1

Column: JBT-40-e71187-s001.pdf-176-TWF2
Genes (49): ADAMTS1 ARFGEF2 COMT CTSB CYP27C1 DDX1 EIF3E EIF3I EIF4G1 G3BP1 G3BP2 GMPPB HMOX1 HNRNPA1 HNRNPA2B1 HSPD1 IFIT3 KPNA4 LAMB1 MKRN2 MRPS22 NDUFA10 NDUFB9 NDUFS2 NEK9 NMT1 NOMO2 NONO NPM1 NUCLEOLIN NUDCD1 OAS3 PABPC4 PABPN1 PIP5K1C PLAT PLCB4 PPIH PRPF40A QPCTL RPL19 RPS20 SCFD1 SGTA SLC4A2 STAT5A UGP2 VRK1 YKT6

Column: JBT-40-e71187-s001.pdf-177-ALG5
Genes (51): ACSL3 ADAR AGT AKAP8 ANO6 ARHGAP10 ARHGEF37 BSG CALR CANX CRAT CTSZ DBT DCTN1 DDB1 DLAT DST DTNA EIF2AK2 FSD2 HACL2 HSP90B1 HTT HYCC1 MX1 NAMPT NAXD NAXE OBSCN P4HB PPIB PXDNL SF1 SH3PXD2B SHTN1 SIGMAR1 SIRT5 SLC3A2 SMPD4 SNX9 SSC5D TCERG1 TMEM223 TOP1 TSPAN11 TUBG1 UBA6 VLDLR VPS53 WDR62 ZC3HAV1

Column: JBT-40-e71187-s001.pdf-178-ACO2
Genes (52): AFDN ARHGAP42 ATPAF1 CALB2 CCDC69 CD81 CNOT1 COL6A6 DIAPH2 EIF1AX EPB41L3 FBLL1 FITM1 FMR1 FRMD3 HCFC1 HLA-DRB1 HMGN1 HSPB2 IGFBP3 LRRC14B MAP1LC3B MRPL23 MRPL28 MYBPHL NBAS NUDT5 OBSL1 PHKA1 PRNP PTPA RBCK1 RBM38 RENBP RNPEP RPRD1B RTL8A SLC39A7 SMCHD1 STAM STMN1 SYNGR1 TARS3 TP53BP1 TRAPPC13 TUBAL3 UNC119B USP14 VWA8 WBP2 WDR91 ZYG11B

Column: JBT-40-e71187-s001.pdf-179-LYRM9
Genes (51): APOC3 ARCN1 ARPC5 ATP1A2 CAPZB CCDC134 CD55 CD58 CDC37L1 CDC42EP1 CFHR1 CIAO3 CPNE1 CROCC DRG2 EIF3L EIPR1 EPS15 EWSR1 FBLN1 GGA1 GSK3A GUK1 HNRNPC KLC2 MPV17 MRPL43 MSR1 MYBPC3 NAA20 NUDT19 P4HA2 PALM2AKAP2 PEA15 PHF21B PHYH PIGK POSTN PSME3 PTGES3L-AARSD1 RPL23A RPS6KA3 RTN1 SRRM1 STK33 STX12 SUMO3 TSPAN7 TSPO UBE2I UQCC1

Column: JBT-40-e71187-s001.pdf-180-LMCD1
Genes (50): ABHD14B ACTR3 AGPS ARL1 ARMC6 ARMC8 ATL2 ATP2C1 CBX1 CFB COG2 COG8 CS DEK ELP3 EML3 ERBB2 FGD4 FNTB FXR1 GOSR1 HBS1L HNRNPLL ILF2 INPP5J LTC4S MAPK12 MECP2 MGRN1 MRPL12 MTAP MTERF4 MTFP1 OLFML3 OS9 PEX5 PPM1F RAN RFT1 RPS7 SEC11C SEC61A1 SLFN5 STK24 TMBIM1 TMEM134 TOM1L2 TPCN1 TTYH2 UBC

Column: JBT-40-e71187-s001.pdf-181-ETF1
Genes (50): AGFG1 ARF5 ARHGAP25 ATG16L1 CAB39L CNRIP1 COQ10B CSTA DCUN1D1 EEF1E1 ELOB GLB1 GLS IMMT INSR ITIH4 ITIH5 LGALSL NAA50 NAP1L4 NDRG4 NISCH PDCD10 PDZRN3 PEX19 PFN2 POLR2B PPIL3 PTMA RALB RAPH1 RASA4 RBM12B RNF20 RPL37A SERF2 SH3GLB2 SMYD5 SORBS2 SRI SUMF2 TAX1BP1 TBC1D5 TIMCC TLCD4 TNPO3 TSNAX TUBA8 TXNDC9 ZC3HC1

Column: JBT-40-e71187-s001.pdf-182-C16orf62
Genes (51): AAMP ACAA1 ANK1 APEH APOD ARVCF ATG4B ATP5MF BGN CACNA2D2 CD163 CHLSN COX17 CYCS DHRSX DNAJB2 EEFSEC FARP1 FGF12 FGG FXN GPS1 HIGD1A IGLL1 IGSF8 ITM2C JCHAIN MAPRE3 MCRIP1 MDH1 MIX23 MRPS34 MTFR1L MYL7 NMD3 NSDHL PCCB PELP1 PSAP PSPH PTK7 RAB34 RARRES2 RPL24 RPS27L SP100 SSR3 TBC1D1 TYMP UBXN7 VPS8

Column: JBT-40-e71187-s001.pdf-183-LIMD1
Genes (52): ABCE1 AHSG ATP5MC1 CAMK2D CCNG1 CHCHD3 CKMT1A CLDN5 COX7C CPSF3 DCTD EIF4G2 ELMOD2 FAM169A FILIP1L FUBP1 GATB HAPLN1 HNRNPAB HSD17B11 KGD4 L2HGDH L3HYPDH LIMCH1 LUC7L3 LYRM4 METTL14 MOB1B MRPL27 MYL5 NHP2 NUDT9 OCIAD1 PCDH1 PPP3R1 PPWD1 PSMC2 RCC1 RNF14 RPL32 RPL35A RPS23 SIL1 SLC41A3 SORBS2 SPN TIAL1 TMEM33 TRPC3 TSFM UBE2K UCHL1

Column: JBT-40-e71187-s001.pdf-184-PAIP1
Genes (50): ACSL1 ADD1 ANK3 ANXA6 AP1M1 ARFGEF1 ATOX1 CD14 CIRBP COL12A1 COL6A3 COMMD10 COPS6 COX7A2 CPNE8 CTNND2 CYB5B DNM3 DNPEP ELN ELOC EPHX2 ERLIN2 FLOT2 GC HLA-B HLA-DRB1 IK INPP4B MRPL13 NBN NEFM NUDCD2 PFDN1 PROC PRPSAP2 PRRC2C RAB1A SARAF SEC31A SETD7 SGCD SKP1 SLC39A14 STMN2 STX18 TATDN1 TBCA TOLLIP VPS37A

Column: JBT-40-e71187-s001.pdf-185-PTPRM
Genes (52): ACIN1 ALYREF ARB2A ARHGAP4 BDH1 BZW2 CAST CAV2 CD36 CD74 CDKN1B CYFIP2 EIF4B EPN2 ERMP1 EZR FBLIM1 FOLR2 GPX8 HCLS1 HK2 HNRNPH1 LTF MAP4 MARK2 MLIP MRPL22 MRPL3 MTA1 MTG1 NACA NDUFV2 NNT PAICS PCYOX1L PROB1 PRPF31 PTK2 RAB11FIP1 RAP1B SLCO2A1 STAU2 TACC1 TECRL THBS4 TMED2 TSC22D3 UBA5 WASHC5 WDR87 XPO7 ZC3H18

Column: JBT-40-e71187-s001.pdf-186-HSPA4L
Genes (52): ACADS ACSF2 CALD1 CAP2 CLNS1A CNN3 COPS8 CYB5R2 CYP20A1 DLD EI24 EPHA4 FBXO3 FETUB FUBP1 GBE1 GSDMD GSTM2 HIKESHI HSPA8 HTATIP2 LANCL1 LTBP3 MAP1A MOCS2 MROH1 MRPS17 MYO1B NRP1 NUP155 NXF1 PDE2A PDPK1 PLEKHA7 PPP6R3 PRMT1 RABGEF1 RPS3 RRAS2 SCYL1 SLC2A13 STX17 SUN1 TIMM8B TP53I11 TRAPPC4 TSLIG3A TSN UBTF UBXN1 UMPS WNT16

Column: JBT-40-e71187-s001.pdf-187-BTF3L4
Genes (51): ARHGEF12 ARRB1 ARRDC1 CADPS CAPRIN1 CCS COL8A2 CSRP1 DERA DGKZ EFEMP2 EXOG FAU FRMD8 GABARAPL1 HLA-DQA1 KCTD10 LAMTOR1 LGALS8 LMO7 LSM8 ME3 NARS2 NDUFS8 NEDD8-MDP1 NPEPPS PDXK PHF1 PPP1CA PSMD9 PTDSS2 PTGR1 RAB29 RABL6 RAE1 REPS1 RPL27A RPL35 SAA1 SEC16A SIRT3 SLC43A3 SNX7 STIM1 TESC TM7SF2 TPD52L1 UVRAG VPS28 WLS WNK1

Column: JBT-40-e71187-s001.pdf-188-M6PR
Genes (52): ALCAM AP3S1 ARHGAP45 ATE1 ATL3 ATP6V0D1 B2M BCKDHA C12orf57 C8B CCDC92 CDC27 CDK17 COL21A1 CPSF7 DAD1 DDX19A DKK3 GNS GPHN GRSF1 HEATR5A HS1BP3 IFT27 IQGAP2 KCNJ8 LPCAT3 MRE11 MRPL48 MSRB3 MTHFD1 NAT1 NDUFS7 NECAP2 NRDC NUP85 PDE12 PTPN6 QKI REXO2 SEC23A SLC25A10 SPARC SPOCK2 STARD10 STRN4 TDRKH THBS3 TOM1L2 TSG101 UNG VPS37B

Column: JBT-40-e71187-s001.pdf-189-PACSIN1
Genes (52): AAAS AK2 ARFGAP1 ATP5F1B BACC1 CAD CCDC125 CD63 CDH19 CDK4 CHPT1 CNOT2 CNPY2 COPZ1 CSRP2 FAM120C FAM162A FMNL3 GOLIM4 HECTD4 HVCN1 HYI IGF2BP2 ILKAP LETMD1 LIMA1 MRPS24 MYG1 MYL6 NAP1L1 NRBP1 NUP37 ORMDL2 PCBP2 PFKM PHKG1 PIP4K2C PPP1CC PRKAG1 RAB24 RANBP1 RPL10 RPLP0 SEC61A2 SELP SLC38A1 SMARCC2 SREBF1 SSH1 TMT1A TOMM5 VPS29

Column: JBT-40-e71187-s001.pdf-190-WNK2
Genes (52): ACYP1 APEX1 API5 ARPC4 ASPG ATP6V1H B3GAT3 CASP1 CCDC93 CDK2 CLASP1 CLTA COXFA4L2 CPSF6 DDX24 DPP3 ERC1 FBLN5 GAPVD1 GIMAP4 GMFB KIF3C KLC1 LTBP2 MIA2 MRPS27 MYO5A NAPRT NDRG3 NDUFV1 NUMB NUP160 PPP3CC PPP4R3A PSMA3 PSMA6 PTGR2 RFTN1 RPGRIP1 RPL18 SDHAF3 SLC12A2 SRP54 TMEM41A TMPO TRMT61B USP11 VAMP2 VIPAS39 ZFP36L1 ZFYVE1 ZNF512

Column: JBT-40-e71187-s001.pdf-191-SMC1A
Genes (52): AFDN AFG1L ANK1 ARFGAP3 BMP2K CAMK2G CD44 CEP170 CLCN7 COPB2 CYBC1 DGLUCY DNPH1 DPM1 EIF3F ELMO2 EMC2 EMC7 ERGIC3 ERI3 FIP1L1 HEXB HNRNPD KLKB1 MATN2 MLIP MTCH1 NCSTN NDUFB5 OXR1 PCBD2 PLXND1 POR RUFY1 SGPL1 SREK1 SUN1 SYNPO2 TACC2 TAF1D TMEM126B TMEM201 TPD52 TRAPPC9 TRIM33 TXNDC15 UFM1 UFSP2 USE1 YAP1 ZNF207 ZYX

Column: JBT-40-e71187-s001.pdf-192-PPP5C
Genes (52): AKR7A2 AKTIP ALDH1A2 ANKRD13A ARIH1 ARPP19 BCKDK CARHSP1 CIAO2B COMMD4 COMMD5 COQ10A COX5A EIF2B2 EMC4 FCGR2A FERMT2 HADHA HDDC3 HERC1 HERPUD1 IL16 IST1 JAM2 LIN7A LYRM1 MAN1B1 METTL3 MRPS11 PAPLN PSMA4 RAB27A RAB8B RABGGTA RCN2 RMDN3 RNF31 RPL28 RPS15A SCAMP5 SEC11A SKIC8 SNAP23 SPTB SRP14 TM6SF1 TMEM63B TPM1 UACA VPS13D WDTC1 YARS2
